Source: Rummagene, which extracts columns of genes from supplementary tables. Genes are given as human symbols even where the study used another organism, and not in the table's order.

Genes (5): CYP2C19 CYP2C9 CYP2D6 GNE PRB1
Column: jpm-10-00198.nxml--Predicted_Phenotype
Caption: and CYP2D6, together with the CYP inhibitors possibly explaining the discordances, are presented in **Table 4**  Concordance between phenotype predicted from genotype and measured phenotypeUMFrequencyCYP2D6UMNMIMPMCYP2C9CYP2C19

Paper: PMC7711785
